Paper: PMC8501562
Source: Rummagene, which extracts columns of genes from supplementary tables. Genes are given as human symbols even where the study used another organism, and not in the table's order.

Column: 13023_2021_Article_2036.nxml--Gene
Caption: elliptocytosis (HE), and the group of hereditary stomatocytosis (Hst), which are mostly dominant [1, **2**]  Genetic basis of red blood cell (RBC) enzymopathies and congenital dyserythropoietic anemiaG6PDPK-LRGPITPI1HK1PFK-MPFK-LPGK1NT5C3AAK1CDAN1C15ORF41SEC23BKIF23GATA1KLF1
Genes (11): KLF1, KIF23, TPI1, NT5C3A, AK1, SEC23B, G6PD, HK1, GPI, GATA1, PGK1
